Paper: PMC8294098
Gene lists read by software from the paper's tables and supplementary files (Rummagene). Names were converted to human gene symbols, whatever the organism studied; row order is not kept.

Column: fcell-09-657219.nxml--Unnamed_0
Caption: while ARHGAP5 and ARHGAP8 showed negative or absence of correlation with T-cell exhaustion markers (**Table 2**)  Correspondence between ARHGAP family gene expression and type of immune infiltration based on immuno-related markers in BCaCD19CD79ACD2CD3DCD3ECD8ACD8BCD86CSF1RCCL2CD68IL10INOS(NOS2)IRF5COX2(PTGS2)CD163VSIG4MS4A4ACD66b(CEACAM8)CD11b(ITGAM)CCR7KIR2DL1KIR2DL3KIR2DL4KIR3DL1KIR3DL2KIR3DL3KIR2DS4HLA-DPB1HLA-DQB1HLA-DRAHLA-DPA1BDCA-1(CD1C)BDCA-4(NRP1)CD11c(ITGAX)T-bet(TBX21)STAT4STAT1IFNGTNFGATA3STAT6STAT5AIL13BCL6IL21IL17ASTAT3FOXP3CCR8STAT5BTGFB1PD-1(PDCD1)CTLA4TIM3(HAVCR2)GZMBLAG3
Genes (49): ARHGAP1, ARHGAP10, ARHGAP11A, ARHGAP11B, ARHGAP12, ARHGAP15, ARHGAP17, ARHGAP18, ARHGAP19, ARHGAP20, ARHGAP21, ARHGAP22, ARHGAP23, ARHGAP24, ARHGAP25, ARHGAP26, ARHGAP27, ARHGAP28, ARHGAP29, ARHGAP30, ARHGAP31, ARHGAP32, ARHGAP33, ARHGAP35, ARHGAP36, ARHGAP39, ARHGAP4, ARHGAP40, ARHGAP42, ARHGAP44, ARHGAP45, ARHGAP5, ARHGAP6, ARHGAP8, ARHGAP9, CHN1, CHN2, DLC1, FAM13A, FAM13B, GMIP, OPHN1, SH3BP1, SRGAP1, SRGAP2, SRGAP3, STARD13, STARD8, TAGAP

Column: fcell-09-657219.nxml--Subfamily
Genes (15): ARHGAP45, CHN1, CHN2, DLC1, FAM13A, FAM13B, GMIP, OPHN1, SH3BP1, SRGAP1, SRGAP2, SRGAP3, STARD13, STARD8, TAGAP

Column: fcell-09-657219.nxml--Markers
Genes (47): BCL6, CCL2, CCR7, CCR8, CD163, CD19, CD2, CD3D, CD3E, CD68, CD79A, CD86, CD8A, CD8B, CSF1R, CTLA4, FOXP3, GATA3, GZMB, HLA-DPA1, HLA-DPB1, HLA-DQB1, HLA-DRA, IFNG, IL10, IL13, IL17A, IL21, IRF5, KIR2DL1, KIR2DL3, KIR2DL4, KIR2DS4, KIR3DL1, KIR3DL2, KIR3DL3, LAG3, MS4A4A, STAT1, STAT3, STAT4, STAT5A, STAT5B, STAT6, TGFB1, TNF, VSIG4
